Paper: PMC12311287
Gene lists read by software from the paper's tables and supplementary files (Rummagene). Names were converted to human gene symbols, whatever the organism studied; row order is not kept.

Column: btaf408.nxml-Table_2-Pred
Genes (8): NF1 AKT1 HPS1 TYRP1 TP53 NRAS OCA2 TYR
